Paper: PMC4679421
Source: Rummagene, which extracts columns of genes from supplementary tables. Genes are given as human symbols even where the study used another organism, and not in the table's order.

Column: v1.xml-TABLE_5-Symbol
Genes (14): AGTR1, MYH2, CCL2, HLA-DQA1, CCL11, MYOZ2, EPHB1, MME, TNFRSF11B, S100A9, SERPINB2, HBEGF, S100A8, SMPX
